Paper: PMC5897982
Source: Rummagene, which extracts columns of genes from supplementary tables. Genes are given as human symbols even where the study used another organism, and not in the table's order.

Column: TOMICROJ-12-34.nxml--Unnamed_1
Caption: **2**  Percentages of resistant isolates to listed antibioticsASTZPCFCPLEOFAKGMTECHBACI
Genes (7): ADK C4B CFTR CP NDUFB6 PHF20 PPP1R3A
